Paper: PMC9033829 (part 2 of 2)
Gene lists read by software from the paper's tables and supplementary files (Rummagene). Names were converted to human gene symbols, whatever the organism studied; row order is not kept.

Column: 41467_2022_29650_MOESM5_ESM.xlsx-Sheet1-Unnamed_1
Caption: in LD with the significant SNPs are located within intronic and intergenic regions (Fig. **3**)  Supplementary Data 3
Genes (1379): AARS1, ABCA1, ABCB11, ABCB9, ABCG4, ABHD1, ABHD12, ACADS, ACKR1, ACO2, ACOT4, ACOT6, ACOXL, ACP2, ACSL6, ADAP1, ADAR, ADARB1, ADCY3, ADCY9, ADORA2B, AFF4, AGAP3, AGAP5, AGBL2, AGBL5, AGPS, AIM2, AIP, AK4, AK5, AK7, AKIRIN2, AKT2, AKT3, ALDH1A2, ALPL, AMIGO3, AMN1, AMPD3, AMT, ANAPC5, ANGPTL3, ANK3, ANKRA2, ANKRD52, ANKS1A, ANXA4, ANXA6, AOC2, AOC3, AP4M1, APCS, APEH, APOBR, APOC1, APOC2, APOC4, APOE, APOF, APOLD1, AQP10, ARAP1, ARFGAP2, ARFRP1, ARHGAP1, ARHGEF28, ARID1A, ARID2, ARIH2, ARL14EP, ARMC7, ARPC1A, ARPC1B, ARPP21, ARTN, ASGR1, ASPHD1, ATG13, ATG16L2, ATP2A1, ATP5MF, ATP5MF-PTCD1, ATP6V0A1, ATP6V0B, ATP6V1G3, ATP8B2, ATP9A, ATRAID, ATXN2L, AUTS2, B3GAT3, B3GNT4, BAAT, BABAM2, BAHD1, BAIAP2L2, BAZ1B, BCAM, BCL2L13, BCL3, BCL7B, BDNF, BECN1, BGLAP, BHMT, BHMT2, BICDL1, BIN3, BLK, BLOC1S3, BMAL1, BMP8A, BMPR2, BNIPL, BPTF, BRMS1, BSN, BUD31, C12orf43, C17orf107, C17orf58, C19orf47, C1QTNF4, C1orf54, C1orf56, C22orf31, C2CD4A, C3orf18, C3orf62, C8orf58, C8orf74, CA11, CAB39L, CABP1, CABP4, CACNA1D, CACNA2D2, CAD, CADM3, CAMK2G, CAMKK2, CAMKV, CAPN1, CARD9, CARNS1, CARS2, CASKIN1, CASTOR2, CATSPER1, CAVIN1, CBL, CBLC, CBR1, CBX6, CBY1, CCAR2, CCDC12, CCDC121, CCDC134, CCDC171, CCDC18, CCDC32, CCDC71, CCDC85B, CCDC9B, CCNL1, CCNP, CCT2, CD19, CD248, CD300A, CD300LF, CD33, CDADC1, CDC42EP2, CDC42SE1, CDC42SE2, CDHR4, CDK10, CDK11B, CDK2AP1, CDKN1B, CEACAM16, CEACAM19, CELF1, CELSR2, CENPA, CENPM, CENPO, CENPS-CORT, CENPV, CENPW, CEP192, CFAP141, CFAP45, CFL1, CGREF1, CH25H, CHADL, CHID1, CHLSN, CHMP1A, CHRNB2, CHRNB4, CHRNE, CHST14, CHTF8, CIART, CIB4, CILP2, CIMIP2C, CIMIP7, CISH, CIT, CKAP5, CKM, CKS1B, CLASRP, CLDN23, CLEC18A, CLIP1, CLN3, CLOCK, CLPTM1, CLTC, CMIP, CNIH2, CNOT1, CNOT12, CNOT4, CNPY2, CNPY4, CNTN2, COASY, COBLL1, COL10A1, COL7A1, COPS6, COPZ2, COQ10A, COQ5, COQ8A, CORO1B, CORO7, CORO7-PAM16, CORT, COX19, COX6A1, CPB2, CPNE4, CPSF4, CPSF6, CRB2, CREB3L1, CREB3L3, CREB3L4, CRK, CRP, CRTAC1, CRTC2, CS, CSDC2, CSF2, CSF3, CSNK1G2, CST6, CSTPP1, CTSA, CTSB, CTSW, CTU1, CUX1, CUX2, CWF19L2, CYFIP2, CYP26A1, CYP26C1, CYP2A6, CYP2W1, CYP3A4, CYP3A5, CYP3A7, DAG1, DAGLA, DAGLB, DALRD3, DBP, DCAF4, DCAF5, DCAF7, DCC, DDB2, DDX17, DDX19A, DEDD, DEFB134, DEFB135, DEFB136, DEMA1, DENND4B, DEPTOR, DESI1, DFFA, DGAT2, DGKH, DGKZ, DHRS9, DHX40, DIABLO, DIRAS1, DLL3, DMC1, DMGDH, DMXL2, DNAH17, DNAJA3, DNAJB7, DNAJC1, DNAJC27, DNAJC5G, DNAJC6, DNAL1, DNAL4, DNASE1L2, DNLZ, DNMT1, DOCK3, DOCK7, DOK7, DPF2, DPF3, DPH1, DPYSL5, DR1, DRC12, DSTYK, DUSP1, DUSP23, DYNLL1, EBF1, ECE1, ECM1, EEF1D, EEF1G, EFR3B, EGR3, EHBP1L1, EIF2B4, EIF3C, EIF3CL, EIF4G3, EIF5A2, ELL, ELP6, EMILIN1, EML2, EML3, EMSY, ENTPD6, ENTR1, EP300, EPB42, EPM2AIP1, ERCC1, ERCC2, ERGIC1, ERI1, ERMP1, ESR1, ESYT1, EVI5, EXD2, EXOC3L2, EXOC6, EXOSC6, F2, FABP1, FADS1, FADS2, FAM114A2, FAM13B, FAM167A, FAM177A1, FAM180B, FAM220A, FAM227A, FAM86B1, FANCA, FARP2, FBLN7, FBXL17, FBXO11, FBXO36, FBXO46, FCER1A, FCHO2, FCHSD2, FCRL6, FDFT1, FEN1, FGF21, FGFR1, FIBP, FKBP8, FLAD1, FMO3, FNBP1L, FNBP4, FNDC10, FNDC11, FNDC4, FNIP1, FOLH1, FOS, FOSB, FOSL1, FOSL2, FOXA3, FOXD4L1, FOXP1, FRAT1, FREM1, FRK, FRMD5, FSHB, FST, FTO, FUT1, FUT2, FZD9, G6PC1, GABPB2, GADD45G, GAL3ST3, GAL3ST4, GALNT4, GATA4, GATAD2A, GATAD2B, GATC, GCK, GCKR, GCN1, GCSAML, GDF15, GDF9, GDPD1, GDPD3, GEMIN7, GFI1, GHSR, GIMAP4, GIMAP6, GIMAP7, GINM1, GINS1, GIP, GK5, GLS2, GMEB2, GMPPB, GNAT1, GNG7, GOLGA4, GORASP2, GPATCH3, GPC2, GPC6, GPER1, GPN1, GPN2, GPR146, GPR152, GPR4, GPR61, GPSM1, GPX1, GRIA1, GRID2IP, GRM2, GSDMD, GSK3B, GSTT2B, GSX2, GTF2H2, GTF2I, GTF2IRD2, GTF2IRD2B, GTF3C2, GTPBP1, GYS2, H3-5, HAS3, HAX1, HCN4, HDLBP, HEATR4, HEATR5B, HELZ2, HEMK1, HEYL, HGFAC, HIC1, HINT3, HIRIP3, HIVEP1, HIVEP2, HIVEP3, HLX, HNF1A, HNF1B, HNF4A, HNRNPC, HP1BP3, HPN, HRH1, HSD17B1, HSD17B12, HTR3E, HYCC1, ICE2, IFRD2, IFT172, IFT70A, IGF1R, IGF2BP1, IGSF23, IHO1, IKZF2, IKZF3, IL18R1, IL18RAP, IL1B, IL1R1, IL1R2, IL1RN, IL20RB, IL22RA1, IL23A, IL27, IL31, IL33R, IL36A, IL36B, IL36G, IL36R, IL36RN, IL37, IL38, IL4R, IL6, IL6R, IMPDH2, IMPG2, ING1, INKA1, INKA2, INO80E, INPP4B, INPP5E, INTS3, IP6K1, IP6K2, IPO13, IPO9, IREB2, IRF2BP1, IRF2BPL, IRF5, ISL2, ISYNA1, ITCH, ITPKA, ITPR1, IZUMO1, JAK1, JAKMIP3, JAZF1, JMY, JOSD1, JPH2, JPT1, JTB, KAT5, KATNA1, KBTBD4, KCNG3, KCNK3, KCNN3, KCTD13, KDELR2, KDELR3, KDF1, KDM2B, KDM4A, KHK, KIF3C, KIF9, KIT, KLC2, KLC3, KLF10, KLHDC8B, KLHL18, KMT5A, KRTCAP2, KRTCAP3, L3MBTL3, LAMA2, LAMB2, LAMP1, LAMTOR2, LAMTOR4, LAT, LATS1, LCMT2, LEAP2, LENEP, LEPR, LEPROT, LGR4, LIMD2, LIME1, LIN28A, LIN7C, LIPA, LIPC, LKAAEAR1, LMNTD2, LPAR2, LRP11, LRP4, LRRC25, LRRC43, LRRFIP2, LSMEM2, LTAP1, LTBP3, LTK, LYL1, LYSMD2, LZIC, MACF1, MADD, MAFF, MAML3, MAMSTR, MAP1LC3A, MAP2K6, MAP3K1, MAP3K10, MAP3K3, MAP3K8, MAP4K4, MAPK3, MAPK8IP3, MAPKAPK3, MAPRE3, MARK4, MAU2, MBLAC1, MBNL1, MC4R, MCAM, MCC, MCM7, MED24, MEI1, MEIS1, MERTK, METAP2, METTL9, MFAP3, MFHAS1, MIB2, MICAL3, MIDEAS, MIER3, MINK1, MIP, MLEC, MLH1, MLLT10, MLLT11, MLX, MLXIPL, MMP23B, MMP9, MON1A, MPPED2, MPV17, MROH6, MRPL33, MRPL4, MRPL50, MRPS17, MRPS21, MS4A2, MS4A3, MS4A4A, MS4A4E, MS4A6A, MSI1, MSL2, MSRA, MST1, MST1R, MTA2, MTA3, MTARC1, MTCH2, MTF2, MTMR4, MTMR9, MTX1, MUC1, MYBPC3, MYBPHL, MYEOV, MYH11, MYL6, MYL6B, MYO1C, MYPOP, MYRF, MYT1, NAA40, NABP2, NAGLU, NAIP, NANOS2, NANP, NAPRT, NAT2, NAXD, NBEAL2, NBPF3, NCF1, NCK1, NCKIPSD, NCOA1, NCOA6, NCOR1, NCOR2, NDRG4, NDST2, NDUFAF3, NDUFS3, NECTIN2, NEIL2, NEK6, NEK7, NEURL1, NFAT5, NFATC2IP, NFE2L1, NFE2L2, NFIA, NFIX, NFKB1, NHERF1, NHERF4, NICN1, NINL, NIT1, NKPD1, NLRP3, NLRX1, NMNAT1, NOB1, NOP58, NOTCH1, NPAS4, NPBWR2, NPC1, NPEPL1, NPIPB6, NPIPB7, NPIPB8, NPIPB9, NPTXR, NQO1, NR0B2, NR1H3, NR1H4, NRBP1, NSMCE2, NT5C, NT5DC1, NTHL1, NTM, NTN5, NUCLEOLIN, NUDC, NUMB, NUP160, NUP210L, NUP43, NUPR1, NYNRIN, OASL, OCSTAMP, OIT3, ONECUT1, ONECUT2, OOSP2, OPA3, OPRL1, OR10J1, OR10J5, OR2B11, OR2C3, OR4A16, OR4A47, OR4B1, OR4C12, OR4C13, OR4C3, OR4C46, OR4C5, OR4P4, OR4S1, OR4X2, OR5AK2, OR5AP2, OR5AR1, OR5D14, OR5J2, OR5M1, OR5M11, OR5T1, OR5T2, OR8J1, OR8J3, OR8K3, OR8K5, OR8U1, OR8U3, OR9G1, OR9G4, OSGIN1, OST4, OVOL1, OXR1, P2RX4, P2RX7, P2RY12, P4HA2, P4HTM, PA2G4, PABPC4, PACS1, PACSIN3, PAM16, PAN2, PAPLN, PAPOLA, PAQR6, PATJ, PAX8, PBX4, PBXIP1, PCCB, PCED1B, PCIF1, PCMT1, PCMTD2, PCNX3, PDAP1, PDE10A, PDE11A, PDE4B, PDLIM2, PDLIM4, PDS5B, PEX14, PFDN2, PFKFB2, PGS1, PHB1, PHF5A, PHLDB1, PHOSPHO1, PIGL, PIGV, PIK3C2B, PINX1, PITPNA, PKD1, PKD2, PKD2L2, PLA2G12B, PLA2G1B, PLA2G6, PLCG1, PLCG2, PLD2, PLD3, PLEKHG2, PLEKHG6, PLEKHH3, PLPPR3, PLTP, PMF1, PMF1-BGLAP, PMM1, PMPCA, PMVK, PNMA1, PNPLA3, POC1B, POC1B-GALNT4, POLA2, POLR1G, POLR3H, POM121, POM121C, POMC, POP5, PPL, PPM1E, PPM1G, PPM1N, PPP1R13L, PPP1R37, PPP1R3B, PPP2R2D, PPP2R3A, PPP5C, PPP6R2, PRAG1, PREB, PRKAB1, PRKAR2A, PRKD1, PROS1, PRPF3, PRR11, PRR30, PRSS55, PRUNE1, PSD4, PSEN1, PSMB6, PSMB7, PSMC3, PSMC3IP, PSMD3, PSME3, PSRC1, PTCD1, PTCH1, PTH1R, PTPMT1, PTPN2, PTPN23, PTPRCAP, PTPRF, PTPRJ, PTRH2, PTRHD1, PVR, PXN, PYCR3, PYGB, PYGO2, PYHIN1, QRICH1, RAB13, RAB1B, RAB26, RAB35, RAB37, RAB4B, RABEP2, RAC1, RAD23B, RAD51C, RAD54L2, RANBP17, RANGAP1, RAPGEF6, RAPSN, RARB, RASIP1, RASSF7, RAVER2, RBBP5, RBKS, RBM25, RBM5, RBM6, RBMS2, RBX1, REEP3, RELA, RELB, REPIN1, RERE, RETREG3, REV3L, RFLNA, RGS12, RGS17, RGS19, RGS6, RHOA, RHOC, RIC1, RMC1, RNASEH2C, RNF10, RNF123, RNF41, RNF43, RNFT1, RNMT, ROM1, RORA, RP1L1, RPL18, RPL22L1, RPL41, RPLP0, RPRD1B, RPRD2, RPS16, RPS27, RPS6KA1, RPS6KB1, RPS6KB2, RPUSD2, RREB1, RTEL1, RTN2, RTN4RL1, RXRA, S100A14, S100A16, S1PR2, SACK1E, SALL1, SANBR, SART1, SBK1, SBNO1, SCAF11, SCAF4, SCAP, SCAPER, SCARB1, SCG3, SCNN1A, SCYL1, SDIM1, SEC16A, SEC16B, SEC24C, SEH1L, SELENOV, SEMA3F, SEMA6C, SEPTIN14, SERPINA1, SERPINA6, SERPINF2, SERTAD2, SETD2, SETD4, SETD5, SETD6, SF3B2, SFN, SGF29, SGIP1, SH2B1, SHC1, SHE, SHISA4, SHROOM1, SIGIRR, SIGLEC9, SIGLECL1, SIPA1, SIPA1L3, SIRT4, SKA2, SKAP1, SKIDA1, SLAMF8, SLC14A2, SLC17A8, SLC25A17, SLC25A20, SLC25A44, SLC25A45, SLC27A3, SLC2A2, SLC2A4, SLC2A4RG, SLC30A3, SLC35E2B, SLC35F6, SLC35G2, SLC35G5, SLC38A4, SLC39A1, SLC39A13, SLC39A5, SLC4A1AP, SLC4A8, SLC5A6, SLC60A2, SLC9A4, SMAD3, SMARCA4, SMARCC2, SMG5, SMG8, SMIM14, SMN1, SNAPC4, SNU13, SNX17, SNX19, SOCS2, SOCS3, SOD1, SOWAHA, SOX18, SOX5, SOX7, SP3, SP5, SPACA4, SPATA2L, SPATA31H1, SPHK2, SPHKAP, SPI1, SPNS1, SPPL3, SPRYD4, SPX, SRGAP3, SRSF9, SSBP4, ST13, ST3GAL2, ST3GAL3, ST8SIA3, STAG1, STARD10, STAT2, STAT3, STAT5A, STEAP1B, STK25, STMN3, STRN, STX19, STX1A, SUGP1, SULF2, SULT1A1, SULT1A2, SULT2B1, SUMO2, SUN2, SUPT4H1, SUPT5H, SUPT7L, SURF6, SYT4, TACO1, TAF4, TAF6, TAFA2, TAGLN2, TAOK2, TARS2, TBL1XR1, TBL2, TBX2, TCEA2, TCF23, TCP11, TCTA, TDRD10, TEF, TENT5B, TES, TEX14, TEX264, TEX29, TFEB, TGFBR3L, THBS3, THNSL2, THRB, THUMPD3, TIGD3, TIGD5, TIMM50, TIPE3, TKT, TLCD2, TLK1, TLR1, TLR10, TM6SF2, TMED5, TMEM134, TMEM151A, TMEM176A, TMEM18, TMEM184B, TMEM214, TMEM219, TMEM233, TMEM258, TMEM62, TMEM81, TMEM87B, TMEM89, TNFAIP3, TNFRSF1A, TNFRSF6B, TNIP1, TNKS, TNKS2, TNPO1, TOB2, TOMM22, TOMM40, TOMM7, TOP1, TOP2B, TP53INP2, TPM3, TRAF3IP2, TRAF7, TRAIP, TRAPPC14, TRAPPC6A, TRIAP1, TRIB1, TRIM37, TRIM46, TRIM49B, TRIM54, TRIM64C, TRIM74, TRIP12, TRMT1, TRMT11, TRNP1, TRPS1, TSC2, TSNARE1, TSPYL4, TTBK2, TTC19, TTC9B, TTI1, TTLL6, TUBD1, TUBG1, TUBG2, TUBGCP4, TUFM, TUT1, UBA7, UBAP2L, UBASH3B, UBE2Q1, UBE4B, UCKL1, UCN, UFC1, UNC119B, UQCRC1, UQCRQ, USP1, USP14, USP19, USP21, USP34, USP4, USP44, USP6, UTP15, VASN, VEGFA, VEPH1, VHLL, VIT, VMP1, VPS13C, VPS33A, VPS9D1, VSIG8, VWA8, WDR6, WDR81, WDR87, WNT8A, WWP2, XKR6, XPNPEP3, XRCC6, YIF1A, YOD1, YWHAE, ZBED8L, ZBTB46, ZBTB7B, ZBTB7C, ZC3H10, ZC3H7B, ZCCHC2, ZDHHC18, ZFP3, ZFP30, ZFP36L1, ZFPM1, ZFPM2, ZFYVE1, ZGPAT, ZHX3, ZKSCAN1, ZKSCAN5, ZMIZ1, ZMIZ2, ZNF112, ZNF180, ZNF226, ZNF227, ZNF229, ZNF232, ZNF233, ZNF234, ZNF235, ZNF276, ZNF281, ZNF296, ZNF3, ZNF335, ZNF383, ZNF394, ZNF408, ZNF469, ZNF496, ZNF512, ZNF513, ZNF527, ZNF540, ZNF569, ZNF570, ZNF571, ZNF573, ZNF585B, ZNF607, ZNF644, ZNF652, ZNF655, ZNF713, ZNF775, ZNF789, ZNF793, ZNF839, ZNF875, ZNRF3, ZSCAN21, ZSCAN25, ZSWIM7, ZSWIM8, ZZEF1
